Paper: PMC10906956
Source: Rummagene, which extracts columns of genes from supplementary tables. Genes are given as human symbols even where the study used another organism, and not in the table's order.

Column: jjad178.nxml-Table_3-Unnamed_0
Genes (12): MMP10 MMP12 MMP13 MMP14 MMP2 MMP28 MMP3 MMP7 MMP8 MMP9 TIMP1 TIMP3
